Paper: PMC8109836 (part 3 of 3)
Source: Rummagene, which extracts columns of genes from supplementary tables. Genes are given as human symbols even where the study used another organism, and not in the table's order.

Column: ppat.1009567.s010.xlsx-deseq2_CTRL_UP-GeneName
Genes (1459): ABCA1, ABCC2, ABCC5, ABCF3, ABCG4, ABHD17B, ABHD5, ABTB2, ACER2, ACIN1, ACOX1, ACTA1, ACTL10, ACTL7B, ACVR1C, ACVR2A, ADAM17, ADAM32, ADAMTS1, ADAMTS9, ADAT2, ADAT3, ADGRB1, ADM, ADM5, AFG2B, AGAP6, AGBL3, AGER, AGO3, AHCYL2, AJM1, AKAP1, AKAP8, AKAP8L, AKR1B10, ALAS1, ALDH8A1, ALKBH4, ALKBH5, AMACR, AMBRA1, AMH, AMMECR1L, AMY2B, ANGPTL4, ANKAR, ANKDD1B, ANKRD12, ANKRD13B, ANKRD17, ANKRD34A, ANKRD44, ANKRD54, ANXA2R, AOC3, APOA1, AQP3, ARC, ARHGAP26, ARHGAP32, ARHGAP42, ARHGEF3, ARHGEF33, ARID1A, ARID1B, ARID2, ARID4A, ARID4B, ARIH1, ARL4C, ARL4D, ARL5B, ARL9, ARMC5, ARMC8, ARRDC2, ARRDC3, ASH1L, ASL, ASMTL, ATAD2B, ATAD3C, ATAT1, ATF3, ATF7IP, ATF7IP2, ATG14, ATL1, ATOSA, ATP1B2, ATP2A1, ATPAF2, ATRIP, ATXN3, ATXN7, ATXN7L1, ATXN7L2, AURKC, AVPI1, AXDND1, AXIN2, AZU1, B3GNT6, BAAT, BAG1, BAG4, BAIAP2, BAIAP2L1, BAMBI, BAZ1A, BAZ2A, BAZ2B, BBC3, BCAP29, BCL2L11, BCL2L12, BCL2L15, BCL6, BCL9, BCO2, BCOR, BCORL1, BEND3, BEST2, BHLHE40, BMF, BRD10, BRD2, BRF1, BRPF1, BRWD1, BRWD3, BSCL2, BTG2, BTRC, BUD13, BYSL, C10orf95, C11orf68, C11orf96, C14orf93, C18orf32, C1orf162, C1orf226, C2CD2L, C2orf66, C4orf54, C8G, C9, C9orf152, CAB39L, CABLES1, CABP5, CACHD1, CACNB4, CAPNS2, CASP10, CASP2, CASP7, CASTOR2, CAVIN4, CBARP, CBLB, CBX4, CCDC116, CCDC12, CCDC125, CCDC13, CCDC157, CCDC17, CCDC174, CCDC200, CCDC28B, CCDC62, CCDC85B, CCDC88B, CCDC9, CCNE2, CCNJ, CCNL1, CCNT1, CCNT2, CD200R1, CDC14A, CDC25A, CDC37L1, CDC42EP2, CDC42EP4, CDK11A, CDK13, CDK5R1, CDK5R2, CDKAL1, CDKL4, CDKN1A, CDKN1C, CDKN2AIP, CEBPZ, CELF1, CEP68, CEP76, CEP85L, CEP95, CERT1, CETP, CFP, CHD2, CHD8, CHFR, CHGA, CHKA, CIART, CIPC, CISH, CLASRP, CLCN2, CLCN5, CLDND2, CLEC4A, CLK1, CLK4, CNKSR3, CNNM1, CNNM2, CNNM3, CNNM4, CNOT4, COG3, COL24A1, COL2A1, COLEC11, COMP, COQ10A, COX10, COX6B2, CPEB2, CPEB3, CPEB4, CPSF7, CRACR2B, CRAMP1, CREB5, CREBBP, CREBRF, CRIP1, CRISPLD2, CRKL, CRY2, CSAD, CSKMT, CSNK1G1, CSPP1, CSRNP1, CSRNP3, CT47B1, CTDP1, CTDSPL2, CTH, CTR9, CTU1, CWC25, CX3CL1, CXCL10, CXCL11, CXCR4, CXXC1, CXXC5, CYB5D2, CYP27C1, CYP2C18, CYP2C19, CYTH1, DAAM1, DACT3, DAGLB, DBR1, DCAF4L1, DCAF5, DCP1A, DCP1B, DCUN1D2, DCUN1D3, DDIT4, DDN, DDX11, DDX3X, DDX5, DEDD2, DENND1B, DENND2C, DEPDC5, DEPP1, DGAT1, DGCR8, DGKE, DGKH, DHH, DHRS11, DHX35, DHX8, DIO3, DIPK2A, DISP1, DLK2, DLL1, DLX1, DLX2, DLX3, DMRTA1, DNAH12, DNAH5, DNAJC27, DNAJC6, DNAL1, DNM3, DOCK3, DOCK4, DPF2, DPF3, DRD4, DTL, DUSP16, DUSP2, DUSP4, DUSP5, DUSP6, DYNLL2, DYRK1A, DYRK1B, EAF1, EBF1, EBF2, EBF3, EDRF1, EEIG1, EEPD1, EFNA1, EFNA2, EFNA3, EFNA4, EFNA5, EFNB1, EFR3B, EGR3, EIF2AK3, EIF4A2, EIF4A3, EIF4ENIF1, ELF1, ELL, ENO3, EP300, EPB41, EPB41L5, EPC1, EPC2, EPHA2, EPHA4, EPHB3, EPM2AIP1, ERBB3, ERN1, ERO1B, ERRFI1, ESAM, ETV3, EYA3, EZH2, FAM117B, FAM124A, FAM133B, FAM222A, FAM222B, FAM229A, FAM234B, FAM43A, FAM53C, FAM76B, FAM89B, FARP2, FAXDC2, FBP2, FBXL20, FBXL8, FBXO21, FBXO22, FBXO31, FBXO32, FBXO42, FBXO46, FBXW7, FCHO2, FDXR, FGD6, FGF18, FGFR3, FHDC1, FHIP1A, FIGN, FKBP15, FKBP5, FLACC1, FLVCR1, FOS, FOSB, FOXA1, FOXC2, FOXD4L1, FOXF1, FOXF2, FOXJ3, FOXO1, FOXO6, FRAT2, FRG1, FRG2C, FRS2, FSCN2, FSD1L, FSIP2, FTCD, FUS, FZD8, GAB1, GABPB1, GABRE, GABRR2, GADD45A, GADD45B, GADD45G, GAN, GARIN4, GARIN5B, GAS1, GATA2, GATAD2B, GATC, GCLC, GCNA, GDAP2, GDF15, GDF6, GDF9, GDNF, GIGYF2, GLCCI1, GLI3, GLIS2, GLUL, GNA13, GNAL, GNB1L, GNL1, GNRH1, GOLGA6L10, GOLGA6L4, GOLGA8N, GOLGA8R, GPATCH2, GPATCH3, GPATCH8, GPBAR1, GPHN, GPR158, GPR50, GPR83, GPR88, GRAP, GRHL1, GRPEL2, GTF2B, GTF2F1, GTPBP1, GUCA1B, H1-10, H2AC17, H2AC20, H2AC25, H2AX, H2BC21, H2BC8, H2BC9, H3-3A, H3C12, H4C3, HAND2, HAP1, HAPSTR1, HAUS3, HAUS8, HBEGF, HBP1, HDX, HECTD2, HECW2, HES4, HES6, HES7, HEXIM1, HEXIM2, HHEX, HIC2, HINFP, HIRA, HK2, HLA-DOB, HMBOX1, HMGCR, HMGCS1, HNRNPAB, HNRNPH1, HOXA10, HOXA11, HOXA13, HOXA2, HOXA3, HOXA4, HOXA5, HOXA6, HOXA7, HOXA9, HOXB5, HOXB6, HOXC5, HOXC6, HOXC8, HOXC9, HOXD11, HOXD13, HOXD9, HRCT1, HS6ST1, HSD17B8, HSPA1A, HSPA1B, HSPA2, HYCC2, IBA57, ICAM5, ID2, ID4, IDI1, IDI2, IER2, IER3, IER5L, IFFO2, IFRD1, IL12RB2, IL17C, IL18BP, IL1A, IL1RAP, IL20RB, IL6R, IMPG2, INA, INAFM1, ING1, INMT, INO80D, INPP5B, INSIG1, INSR, INTS6L, IP6K2, IPMK, IQCN, IRAK2, IRF1, IRF4, IRF7, IRS2, IRX1, IRX2, IRX5, ISG15, ISL1, ISL2, IST1, ISYNA1, ITPKB, JADE3, JAG1, JAK3, JARID2, JMJD6, JMY, JUNB, JUND, KANSL1, KANSL2, KAT6A, KBTBD7, KBTBD8, KCNH1, KCNH3, KCNQ2, KCTD6, KCTD7, KDM3A, KDM5B, KDM6A, KDM6B, KDM7A, KHDC1, KHDC4, KIAA0232, KIAA0825, KIF1B, KIF21A, KIF26B, KIF5A, KIN, KLF12, KLF16, KLF4, KLF5, KLHL11, KLHL15, KLHL18, KLHL21, KLHL26, KLHL28, KLHL3, KMT2C, KMT2E, KPNA5, KPNA6, KRT16, KRT5, KRT6A, KSR1, L2HGDH, L3MBTL3, LAG3, LAT2, LAX1, LBH, LCOR, LEF1, LFNG, LHX4, LHX5, LHX9, LIF, LIN9, LINS1, LMBR1L, LOC728743, LPAR6, LRATD1, LRCH4, LRIT3, LRRC1, LRRC37A2, LRRC37A3, LRRC37B, LRRC57, LRRC69, LRRC8E, LSMEM1, LTA, LVRN, LY6G5B, LYG1, LYPD1, MAFA, MAFB, MAFF, MAML1, MAP3K1, MAP3K21, MAP3K3, MAP3K8, MAPK8IP1, MAST3, MAT2A, MATCAP2, MATN1, MATN4, MBTD1, MCC, MDM4, MED17, MED26, MED28, MEGF9, MEST, MEX3B, MEX3C, MFSD2A, MFSD2B, MIA2, MICA, MICB, MICU3, MIDEAS, MIDN, MIER1, MIER2, MIER3, MISP3, MKLN1, MKNK2, MKRN2, MKRN3, MLLT3, MN1, MNMIP1, MORC4, MPPED1, MROH6, MRPS2, MRTFA, MSANTD2, MSH4, MSX1, MTA2, MTF1, MTF2, MTMR3, MUC2, MUC20, MUC3A, MUC5AC, MUC5B, MUC6, MXD1, MXI1, MYH3, MYH6, MYH7, MYLIP, MYLK3, MYO18A, MYO5C, N4BP2L1, NAA16, NAF1, NANOS1, NAPRT, NARF, NASP, NBPF10, NBPF12, NBPF14, NBPF19, NBPF26, NCBP3, NCKAP5L, NCOA2, NCOA3, NDRG1, NDUFAF5, NDUFAF7, NECTIN1, NECTIN4, NEFH, NEFM, NELFA, NFAT5, NFATC2, NFE2, NFIA, NFKBIA, NFKBIZ, NFRKB, NFXL1, NFYA, NGFR, NHEJ1, NHLH1, NIM1K, NKRF, NLRP14, NMB, NOLC1, NOM1, NOP2, NOP56, NOS1AP, NOTCH2NLC, NPFF, NPIPB11, NPIPB12, NPIPB3, NPIPB5, NPTX2, NR2F1, NR4A2, NR4A3, NR6A1, NRARP, NRN1L, NSUN4, NT5C3A, NT5DC3, NUAK1, NUDT11, NUDT17, NUDT4, NUFIP1, NUFIP2, NUP210L, NVL, NXF1, NYAP1, OASL, OGA, OMP, ONECUT2, OR2B6, OSBPL6, OSBPL7, OSGIN1, OSR1, OSR2, OTUD3, OTUD5, OTUD6B, OTULIN, OTX1, OVGP1, PABPC1, PABPN1, PANK2, PAPOLG, PARD3B, PARP8, PAX3, PAX9, PAXBP1, PCCA, PCDH8, PCGF1, PCGF6, PCNT, PCSK5, PDE3A, PDE7A, PDGFA, PDK4, PDZD8, PDZK1, PDZRN3, PEDS1, PEG10, PEG3, PELI1, PELI2, PER1, PFKFB2, PFKFB3, PGAP1, PGD, PGGT1B, PHAF1, PHC3, PHF12, PHF21A, PHF8, PHIP, PHKG1, PHLDA2, PHLPP1, PHRF1, PHYHIP, PI4K2A, PIK3C2B, PIK3IP1, PIK3R3, PIM2, PIM3, PISD, PITPNC1, PITX2, PLAG1, PLCD4, PLCL2, PLEKHA3, PLEKHO2, PLIN4, PLK2, PLK3, PLK5, PLPPR3, PMAIP1, PMS2, PNLDC1, PNP, PNPLA2, PNPLA3, PNRC1, POLH, POLR1C, POLR2A, POLR2F, POLR3B, POM121C, POMK, POMT2, POU2F1, POU3F1, POU3F2, POU4F3, PPAT, PPIF, PPM1D, PPM1L, PPP1R12B, PPP1R13B, PPP1R15A, PPP1R2, PPP4R3A, PPT2, PPTC7, PRCC, PRDM1, PRDM2, PRKAB2, PRKCE, PRKCZ, PRMT2IP, PROX1, PRP4K, PRPF38A, PRPF39, PRPF40A, PRPH, PRR18, PRR20G, PRRG3, PRRT2, PRTG, PRX, PSPC1, PSPN, PTBP2, PTCH1, PTCH2, PTMA, PTPN6, PWWP2A, PWWP2B, PYGO2, RAB11FIP1, RAB30, RAB33B, RAB3A, RAB40AL, RAB8B, RAD54L2, RANBP10, RAP2A, RAPSN, RASAL2, RASD1, RASEF, RASGEF1B, RASL11A, RASL11B, RASSF5, RBAK, RBBP5, RBBP6, RBM14, RBM15, RBM20, RBM22, RBM25, RBM27, RBM28, RBM33, RBM38, RBM39, RBM5, RBMS2, RBMS3, RC3H1, RCC2, RCE1, RCL1, RCOR2, RCOR3, RDH10, REL, RELT, RETREG3, REV3L, RFPL4A, RFX3, RFX7, RGL1, RGS16, RGS2, RHEBL1, RHOB, RHOF, RHOV, RHPN2, RICTOR, RIOK3, RIPOR2, RIT1, RLF, RMND5A, RNASEH2C, RND1, RNF103, RNF122, RNF150, RNF152, RNF168, RNF19B, RNF223, RNF225, RNF227, RNF25, RNF38, RNF39, RNPC3, RPRD1B, RPRD2, RPS6KA1, RRAD, RREB1, RRN3, RRP12, RS1, RSBN1, RSF1, RSRC2, RSRP1, RTL5, RTN4R, RUNX1T1, S100A14, S1PR3, SACK1C, SAFB, SAFB2, SAP130, SAP30BP, SART3, SATB2, SAXO4, SBNO1, SCAF4, SCAF8, SCAI, SCAND3, SDS, SELPLG, SEMA6A, SEMA6C, SENP5, SEPTIN4, SERINC5, SERPINB9, SERPINC1, SERTAD1, SERTAD3, SESN1, SESN2, SESN3, SETD1B, SETD2, SFN, SFPQ, SFSWAP, SGF29, SGK1, SH3BP5, SIK2, SIK3, SIN3A, SINHCAF, SIPA1L2, SIRT1, SIRT7, SIX2, SKI, SKIDA1, SLC12A2, SLC12A8, SLC16A1, SLC17A7, SLC17A9, SLC1A2, SLC1A3, SLC22A13, SLC22A15, SLC23A3, SLC25A25, SLC25A28, SLC25A30, SLC25A44, SLC2A11, SLC2A13, SLC30A1, SLC30A7, SLC34A2, SLC35G5, SLC3A2, SLC40A1, SLC43A2, SLC67A2, SLC6A13, SLC6A8, SLU7, SMAD7, SMPD3, SNAI1, SNAPC4, SNIP1, SNRK, SNRNP48, SNX27, SOCS1, SOCS3, SORBS1, SOWAHC, SOX13, SOX15, SOX18, SOX4, SOX5, SOX6, SOX8, SP6, SPATA13, SPATA2, SPEN, SPINDOC, SPMIP1, SPSB1, SPTY2D1, SPX, SRPK3, SRRM1, SRRT, SRSF10, SRSF2, SRSF6, SRSF7, SS18L1, SSBP2, STARD5, STARD9, STIM2, STK38L, STPG3, STPG4, STRIP1, STRIP2, STX1B, STX5, SUDS3, SUFU, SUMO4, SUPV3L1, SUSD6, SWT1, SYCP3, SYNJ1, SYT5, TAC3, TADA1, TADA2B, TAF3, TAF6L, TAF7L, TAMALIN, TARS3, TAS2R4, TBC1D22B, TBC1D3F, TBC1D8, TBK1, TBX3, TCAP, TCF7L2, TCHH, TDG, TENT5A, TENT5B, TENT5C, TEPSIN, TERT, TESK2, TET1, TET2, TET3, TEX14, TEX29, TFAP2A, TGFB3, THOC5, THOC6, THUMPD2, TIGD3, TIMM29, TKTL1, TLCD1, TLE1, TLE3, TLK1, TLK2, TLL2, TM7SF2, TMC7, TMEM121B, TMEM131L, TMEM169, TMEM268, TMEM64, TMEM81, TMEM87A, TMEM88, TMPRSS5, TMPRSS9, TNF, TNFAIP2, TNFRSF10B, TNFRSF10D, TNFSF13B, TNFSF9, TNKS, TNRC18, TNRC6B, TOB1, TOB2, TP53, TPH1, TPO, TPRN, TPSD1, TRA2A, TRA2B, TREX2, TRIB1, TRIM13, TRIM21, TRIM26, TRIM28, TRIM36, TRIM52, TRIM62, TRIM7, TRIM72, TRPC3, TRPS1, TSC1, TSC22D3, TSKU, TSPYL2, TSTD1, TTC33, TTC39B, TUBA4A, TUBB2A, TUBB2B, TUBB4A, TUFT1, TUT1, TUT7, TWIST1, TXK, TXLNG, TYMP, TYW1, TYW1B, UBAP1, UBE2S, UBE2V1, UBN2, UBOX5, UBR2, UBTF, UBXN7, UGDH, ULBP1, ULBP3, UNC5B, UQCC5, URB2, USF1, USH2A, USP15, USP36, USP37, USP38, USP42, USP49, USPL1, UTY, VAMP1, VAMP2, VAV2, VCPKMT, VEGFA, VGF, VGLL4, VPS37D, VWA3A, VWDE, WASF1, WDFY2, WDR37, WDR74, WDR91, WFIKKN1, WFIKKN2, WHAMM, WNK1, WNT9A, XAB2, YJU2B, YOD1, YRDC, YTHDC1, YY1, ZBTB11, ZBTB17, ZBTB20, ZBTB34, ZBTB35, ZBTB43, ZBTB49, ZBTB5, ZC3H12A, ZC3H12D, ZC3H8, ZC3HAV1, ZCCHC2, ZCCHC3, ZFAND5, ZFHX4, ZFP1, ZFP30, ZFP36, ZFP36L1, ZFP37, ZFPM2, ZFYVE27, ZHX2, ZKSCAN8, ZMYM5, ZNF10, ZNF112, ZNF121, ZNF136, ZNF14, ZNF141, ZNF155, ZNF175, ZNF180, ZNF2, ZNF211, ZNF214, ZNF223, ZNF227, ZNF230, ZNF253, ZNF254, ZNF256, ZNF26, ZNF263, ZNF264, ZNF267, ZNF280A, ZNF280C, ZNF282, ZNF284, ZNF292, ZNF296, ZNF317, ZNF33B, ZNF350, ZNF354C, ZNF367, ZNF383, ZNF385A, ZNF394, ZNF408, ZNF418, ZNF425, ZNF426, ZNF430, ZNF431, ZNF432, ZNF433, ZNF441, ZNF442, ZNF460, ZNF461, ZNF462, ZNF468, ZNF473, ZNF48, ZNF483, ZNF484, ZNF487, ZNF490, ZNF493, ZNF496, ZNF503, ZNF519, ZNF529, ZNF543, ZNF557, ZNF560, ZNF57, ZNF570, ZNF571, ZNF574, ZNF578, ZNF580, ZNF581, ZNF595, ZNF597, ZNF613, ZNF614, ZNF615, ZNF622, ZNF625, ZNF627, ZNF628, ZNF654, ZNF678, ZNF682, ZNF695, ZNF699, ZNF708, ZNF713, ZNF717, ZNF724, ZNF736, ZNF738, ZNF777, ZNF778, ZNF784, ZNF789, ZNF8, ZNF805, ZNF808, ZNF814, ZNF829, ZNF844, ZNF850, ZNF852, ZNF878, ZNF92, ZSCAN5B, ZSWIM1, ZSWIM5, ZSWIM6

Column: ppat.1009567.s010.xlsx-deseq2_CTRL_DOWN-GeneName
Genes (1060): A2M, ABCD1, ABI3, ABI3BP, ABRACL, ACAN, ACP5, ACTA2, ACTG2, ACTN1, ACTR1B, ACTR3, ADAM23, ADAM9, ADAP1, ADCY3, ADD3, ADGRA2, ADGRB2, ADGRG1, ADGRG6, ADGRL4, ADIRF, ADISSP, ADORA2B, ADRA1B, AFAP1L1, AGPAT1, AGT, AHNAK2, AIF1L, AK5, AKAP12, AKTIP, ALCAM, AMN1, ANAPC13, ANAPC15, ANGPT1, ANGPTL2, ANKRD1, ANKRD9, ANPEP, ANTXR2, ANXA1, ANXA3, ANXA5, ANXA6, AOX1, AP1B1, AP2S1, AP3D1, AP3S1, APCDD1L, APEH, APOBEC3B, APOBEC3C, APOO, APP, ARHGAP22, ARHGDIB, ARL1, ARL2, ARL4A, ARPC1B, ARPC2, ARPC3, ARPC5, ARSA, ARSG, ARSJ, ASB18, ASPH, ATG16L2, ATOH8, ATOX1, ATP2B4, ATP5MC1, ATP5MC3, ATP5MK, ATP5PF, ATP6V1E2, ATRAID, AURKA, AXL, B3GLCT, B4GALNT1, B4GALT2, B4GALT4, BACE1, BACE2, BANF1, BBIP1, BCAP31, BCAT1, BCL2L1, BDKRB1, BDNF, BEX3, BGN, BID, BIRC2, BIRC3, BIVM, BLTP2, BOLA3, BST2, BTBD6, C12orf75, C13orf46, C16orf95, C1GALT1C1, C1QTNF1, C1R, C1S, C22orf15, C6orf89, CALD1, CALU, CAMK2N2, CANT1, CAP2, CAPG, CAPN2, CAPZB, CASP4, CAV2, CBX1, CBX7, CCBE1, CCDC124, CCDC18, CCDC80, CCL2, CCM2, CCN5, CCNB1, CCNB3, CCND1, CCNF, CCT6A, CD151, CD320, CD36, CD59, CD63, CD68, CD82, CD9, CD99, CDA, CDCA3, CDCP1, CDH13, CDH4, CDK1, CDK2AP1, CDK5, CDKN3, CEBPZOS, CELF2, CEMIP, CENPA, CENPW, CEP55, CERCAM, CETN2, CFB, CFH, CFI, CFL2, CGB8, CHID1, CHLSN, CHMP2A, CHPF2, CHRAC1, CISD2, CISD3, CKAP4, CLCA2, CLDN1, CLDN11, CLEC11A, CLEC2B, CLEC3B, CLIC1, CLIC4, CLMB, CLSTN1, CLU, CNGA3, CNIH3, CNRIP1, COL11A1, COL12A1, COL13A1, COL14A1, COL15A1, COL17A1, COL4A2, COL6A2, COL6A3, COL8A1, COLEC12, COMT, COPS6, COPS7A, COPZ2, COX14, COX17, COX6B1, COX7B, COX7B2, CPED1, CPQ, CPXM2, CRACD, CRADD, CRAT, CREB3L1, CRELD2, CRYAB, CRYZ, CSF2RA, CSPG4, CSRP1, CT45A10, CTBP1, CTBS, CTNNBIP1, CTPS2, CTSB, CTSK, CTSL, CTSZ, CUEDC2, CXCL1, CXCL8, CYB5A, CYFIP2, DARS2, DBI, DBNDD1, DBNL, DCN, DCTN3, DDIT4L, DEPDC1, DHCR7, DHFR, DHRS4, DKK3, DLGAP5, DMC1, DMKN, DNAJB11, DNAJC10, DNAJC4, DNASE1L1, DNASE2, DNER, DOP1B, DPP4, DPP9, DRAP1, DSTN, DTD1, DTYMK, DUS4L, DUT, DYNC2I2, DYNLT1, EBNA1BP2, ECE1, ECM1, ECSCR, EDIL3, EDNRA, EEF1AKMT2, EFEMP1, EFEMP2, EHBP1L1, EHD3, EI24, EID1, EIF1AY, EIF3K, EIF4EBP1, EIF4G3, ELFN2, ELK3, EMC4, EMILIN1, EMILIN2, EML1, EMP1, ENG, EPB41L4B, EPHB6, EPS8L1, ERAP2, ERGIC1, ERGIC2, ERH, ERLIN2, ESD, ESM1, ETV4, EVA1A, EVI2B, EVI5L, EXT2, EXTL2, EXTL3, F2R, FAABTP, FAIM2, FAM107B, FAM114A1, FAM167A, FAM20A, FAM20C, FAM234A, FAM241B, FAM24B, FAM3A, FAM3C, FAT1, FAT2, FBLIM1, FBLN1, FBLN2, FBLN5, FBLN7, FCGRT, FCRLA, FCRLB, FGF1, FGF5, FHL1, FHL2, FIBCD1, FIS1, FKBP10, FKBP14, FKBP1A, FKBP7, FKBP8, FKBP9, FLOT1, FMO3, FN1, FOLR3, FOSL1, FPR1, FRG2, FSTL1, FUCA2, FURIN, FUT8, FXYD5, FZR1, GAA, GAGE1, GALK1, GALNS, GALNT1, GALNT15, GALNT5, GALNT6, GAS2L1, GAS6, GBA1, GBP3, GBX2, GEMIN6, GFUS, GGT5, GHDC, GJA5, GLB1L, GLIPR1, GLRX, GLT8D2, GMPPB, GNA12, GNAZ, GNB1, GNB2, GNG12, GNG4, GOLM1, GOLM2, GPC1, GPC6, GPNMB, GPR85, GPRASP1, GPX8, GRAMD1C, GRIA1, GRK6, GRPR, GSDMA, GSDMC, GSDME, GSTO1, GSTZ1, GTF2H5, GTF3A, GTSE1, GUCY2C, GYPC, H6PD, HACD4, HAPLN1, HAS2, HAUS4, HDDC2, HEPH, HEXB, HGSNAT, HIGD1A, HLA-DMA, HLA-DPA1, HMBS, HMGA1, HMGB1, HMGB3, HMGN1, HMGN2, HMMR, HOMER3, HPS3, HRH2, HS3ST3A1, HSBP1, HSD17B6, HSP90AA1, HSP90B1, HSPE1, HTRA1, IARS1, ICMT, IDH2, IFI35, IFI6, IFIT1, IFITM2, IFT22, IFT25, IFT27, IFTAP, IGDCC4, IGFBP3, IGFBP5, IGFBP6, IGSF23, IGSF3, IKBIP, IKBKE, IL13RA1, IL13RA2, IL24, IL31RA, IL32, IL6ST, IL7R, INHBA, INHBB, INHBE, INSYN2B, IRAK1, ITGA3, ITGA4, ITGA6, ITGAV, ITGAX, ITGB1, ITGB1BP1, ITGB2, ITGB5, ITGBL1, ITM2B, ITM2C, JAM2, JCAD, JMJD4, JOSD2, JTB, KCNAB2, KCNG1, KCNS3, KDELR2, KDELR3, KDM1B, KIAA1143, KIAA1549L, KIF14, KIF20A, KIRREL3, KISS1, KLHL5, KNSTRN, KRCC1, KREMEN1, KRT10, KRT15, KRT34, KRT7, KRT81, KRTAP1-5, KRTAP2-3, KTN1, LAMA2, LAMA4, LAMB1, LAMB2, LAMB3, LAMC1, LAMC2, LAMTOR2, LAMTOR4, LAPTM4B, LCE2A, LCP1, LDHB, LDOC1, LEPR, LEPROT, LGALS1, LGALS3BP, LHFPL6, LIMA1, LIMK1, LIPA, LOX, LOXL1, LOXL2, LRFN3, LRP1, LRP10, LRP11, LRRC15, LRRC17, LRRC32, LSM4, LSM5, LTBP2, LUM, LY6E, LY6K, LYPD3, LZIC, MACF1, MACROD1, MAGEA1, MAGEC1, MAGEC2, MAGED2, MAMDC2, MANEA, MAP1LC3A, MAP3K20, MAP3K7CL, MAPK9, MAPKAP1, MARCHF11, MARCHF2, MASP1, MATN2, MBNL1, MBNL3, MBOAT7, MCFD2, MCTP1, MDH1, MEA1, MED16, MEGF6, MEI1, MET, METTL23, METTL26, METTL4, MFAP4, MFAP5, MFF, MFGE8, MGAM, MGAT4B, MGLL, MGMT, MGST1, MGST3, MLKL, MME, MMP1, MMP14, MMP2, MMP3, MOB3A, MOCS2, MOK, MORF4L2, MORN2, MPC2, MPG, MPP4, MPV17, MPZL2, MRC2, MRFAP1, MRGPRX3, MRGPRX4, MRPL11, MRPL24, MRPL33, MSN, MSRB3, MUC13, MVP, MXRA5, MYEOV, MYL12A, MYL12B, MYL6, MYL9, MYLK, MYO7B, MZT1, NAGA, NBDY, NCF2, NCLN, NCS1, NDUFA1, NDUFB3, NDUFB6, NDUFS5, NEDD4L, NEDD8, NEURL1B, NFE2L3, NHP2, NIPSNAP3A, NME1, NMNAT2, NNMT, NPC2, NRP1, NRP2, NRSN2, NSD2, NT5E, NTM, NTN4, NTNG1, NTNG2, NTRK2, NUCB1, NUCB2, NUCKS1, NUDCD2, NUDT1, NUDT2, NUTF2, OAF, OGFOD3, OGFRL1, OLFML1, OLFML2B, OPN3, OR51B4, ORAI2, OXTR, P3H2, P4HA2, PAGE1, PAICS, PAK3, PAM, PARK7, PARPBP, PBK, PCBD1, PCDHB10, PCDHB16, PCDHB8, PCDHGA10, PCDHGA11, PCDHGA2, PCDHGA3, PCDHGA9, PCDHGB7, PCDHGC3, PCNP, PCOLCE, PCOLCE2, PDAP1, PDCD1LG2, PDCD5, PDE6D, PDIA3, PDIA4, PDIA6, PDLIM2, PEA15, PEMT, PEPD, PEX10, PFDN6, PFN1, PGAM1, PGM1, PHB1, PHF7, PIF1, PIGC, PIGN, PIGX, PIK3R2, PIK3R6, PKM, PKN1, PLAT, PLD3, PLGRKT, PLIN3, PLK1, PLOD1, PLOD3, PLP1, PLP2, PLXNA2, PMVK, PNMA2, PODN, PODXL, POGLUT3, POLR2J, POMGNT1, POMP, PPIB, PPP1R13L, PPP1R26, PRADC1, PRDX4, PRDX5, PRELP, PRG2, PRKACA, PRR11, PRSS23, PRTFDC1, PRUNE2, PSAT1, PSENEN, PSG1, PSG2, PSG4, PSG5, PSG9, PSMA4, PSMB1, PSMD10, PSPH, PTGS2, PTN, PTPRB, PTPRF, PTTG1, PTX3, PYCR1, RABAC1, RAC2, RAET1E, RALB, RANBP1, RANGAP1, RANGRF, RAPGEF3, RASD2, RBBP7, RCCD1, RCN3, RCSD1, REEP5, REN, RFTN1, RFX8, RGS4, RHBDF2, RNASE4, RNF182, RNF26, ROMO1, RPA3, RPL26L1, RPL36AL, RPL39L, RPUSD1, RTL3, RTL8C, RTN4, RTRAF, RUMY1, RUMY2, RUVBL1, RUVBL2, S100A10, S100A11, S100A16, SAA1, SAMD3, SAPCD2, SBSN, SCARA3, SCARB2, SCD5, SCG2, SCN11A, SCN4B, SCP2, SCRN1, SCRN3, SDC1, SDC2, SDC3, SDHC, SEC13, SEC23A, SEC61G, SEL1L3, SELENON, SEMA3A, SEMA3C, SEMA5A, SEMA6B, SEPTIN10, SEPTIN2, SEPTIN7, SEPTIN9, SERF2, SERPINA1, SERPINA9, SERPINB2, SERPINB6, SERPINB7, SERPINB8, SERPINE1, SERPINF1, SERPING1, SERTAD4, SFRP1, SGCE, SH2D1A, SH2D5, SH3BGRL, SH3KBP1, SH3RF2, SH3RF3, SH3TC2, SHKBP1, SIGIRR, SIL1, SIRPB1, SKA2, SLC16A2, SLC25A23, SLC25A39, SLC25A43, SLC25A5, SLC26A2, SLC29A1, SLC38A10, SLC39A8, SLC41A3, SLC44A1, SLC44A2, SLC45A4, SLC52A3, SLC6A9, SLC9D1, SLCO4A1, SLIT2, SLIT3, SMAD6, SMC1A, SMC2, SMIM3, SMIM30, SMIM7, SMPD1, SMS, SNCAIP, SNCG, SNED1, SNF8, SNRPD1, SNRPD2, SNRPE, SNU13, SNX17, SNX19, SNX22, SNX3, SORBS3, SPA17, SPARC, SPATS2L, SPCS1, SPG21, SPOCD1, SPOCK1, SPRED3, SPTB, SRGN, SRI, SRP9, SRPX, SSBP1, SSNA1, SSPN, SSR1, SSR2, SSR3, SSR4, SSU72, STC1, STEAP1, STEAP3, STING1, STMP1, STRADB, STRBP, STS, SUB1, SULF1, SULT1A1, SUMO3, SUN2, SUSD2, SV2A, SVEP1, SWI5, SYNPO2L, SYT7, TADA3, TAF9, TAGLN, TALDO1, TBC1D1, TBC1D16, TBC1D5, TBC1D9B, TBCA, TCEAL3, TCEAL8, TCEAL9, TCF19, TECR, TEK, TENM3, TFDP1, TGFA, TGM2, THBS2, THOC7, THSD4, THY1, TIE1, TIMM10, TIMM21, TIMMDC1, TIMP1, TIMP2, TIMP3, TIPE1, TLE5, TLN1, TM4SF1, TM7SF3, TMA7, TMEM106C, TMEM109, TMEM120A, TMEM132A, TMEM141, TMEM14A, TMEM14B, TMEM14C, TMEM158, TMEM200A, TMEM205, TMEM219, TMEM258, TMEM45A, TMEM71, TMEM87B, TMSB15A, TNC, TNNT1, TOMM34, TOMM6, TOR1A, TPCN1, TPM4, TPMT, TPP1, TRAF3IP3, TRAPPC1, TRIM55, TRIOBP, TRIP13, TRIQK, TRNP1, TRPV2, TSPAN4, TSPAN9, TSPO, TTYH3, TUBG1, TWSG1, TXN, TXNDC17, UBA1, UBE2D2, UBE2E1, UBE2F, UCHL1, UCP2, UQCC2, UQCRHL, VAMP5, VAT1L, VCAN, VCF2, VCX3A, VDAC3, VEPH1, VLDLR, VOPP1, VPS4A, VTI1B, VTN, WARS1, WDR1, WDR45B, WDR54, WNT5B, XDH, XPOT, YWHAB, YWHAZ, ZDHHC12, ZDHHC5, ZDHHC9, ZNF114
